Source: Rummagene, which extracts columns of genes from supplementary tables. Genes are given as human symbols even where the study used another organism, and not in the table's order.

Genes (627): ABCF2 ACO1 ADARB1 AFF4 AGGF1 ALX3 ALX4 ANXA1 ANXA11 APEX2 AR ARFGAP1 ARID3A ARID5A ARNT ARX ASCC1 ASCL2 ASPSCR1 ATF1 ATOH1 BARHL1 BARHL2 BARX1 BARX2 BAX BBX BCL11A BCL6 BCL6B BHLHE40 BMAL1 BOLL BRCA1 BSX CANX CAT CBFA2T2 CBFB CBX3 CBX7 CCDC25 CCN5 CDX1 CDX2 CEBPA CEBPB CEBPG CFL2 CLK1 CNOT6 CPSF4 CREB1 CREB3L1 CRX CSNK2B CSTF2 CTCF CUX1 CYB5R1 CYCS DAB2 DAZAP1 DBX1 DBX2 DDX20 DDX4 DGCR8 DHX36 DIABLO DIS3 DLX1 DLX2 DLX3 DLX4 DLX5 DLX6 DMBX1 DNMT3A DTL DUS3L DUSP22 DUSP26 E2F1 E2F2 E2F3 E2F4 E2F6 EBF1 ECSIT EDN1 EEF1D EGR1 EGR2 EHF EIF5A2 ELF1 ELF2 ELF3 ELF5 ELK1 ELK4 EMX2 EN1 EN2 ENO1 EOMES ERG ESR1 ESR2 ESRRA ESRRB ESX1 ETFB ETS1 ETV4 EVX1 EVX2 EWSR1 FEV FEZ1 FEZF2 FHL2 FIP1L1 FLI1 FOS FOSL1 FOSL2 FOXA1 FOXA2 FOXC1 FOXD1 FOXD3 FOXF2 FOXH1 FOXI1 FOXJ1 FOXJ3 FOXK1 FOXL1 FOXM1 FOXN3 FOXO1 FOXP1 FOXP2 FOXP4 FOXQ1 GABPA GADD45A GATA1 GATA2 GATA3 GATA4 GATA5 GATA6 GBX1 GBX2 GCM1 GFI1 GFI1B GIT2 GLIS2 GMEB1 GOT1 GPAM GPD1 GRHL1 GRHPR GSC GTF2B GTF2H3 GTF3C2 GTPBP1 GTPBP6 H1-10 H2AC21 H2AZ1 H2BC15 H2BC21 HBP1 HCFC2 HCLS1 HDAC8 HDX HES5 HHAT HHEX HIC1 HLCS HLF HLTF HMBOX1 HMG20A HMX1 HMX2 HMX3 HNF1A HNF1B HNF4A HNF4G HNRNPA1 HNRNPC HOMEZ HOXA1 HOXA10 HOXA11 HOXA13 HOXA2 HOXA3 HOXA4 HOXA5 HOXA6 HOXA7 HOXA9 HOXB13 HOXB3 HOXB4 HOXB5 HOXB6 HOXB7 HOXB8 HOXB9 HOXC10 HOXC11 HOXC12 HOXC13 HOXC4 HOXC5 HOXC6 HOXC8 HOXC9 HOXD1 HOXD10 HOXD11 HOXD12 HOXD13 HOXD3 HOXD8 HP1BP3 HSF1 HSPA1L HSPA5 ID2 ING3 INSM1 IRF1 IRF2 IRF3 IRF4 IRF5 IRF6 IRF9 IRX2 IRX3 IRX4 IRX5 IRX6 ISL2 ISX IVD JDP2 JUN JUNB KCNIP1 KIF22 KLF1 KLF3 KLF4 KLF5 KLF7 LARP1 LARP4 LAS1L LBX2 LEF1 LHX1 LHX2 LHX3 LHX4 LHX5 LHX6 LHX8 LHX9 LMX1A LMX1B LSM6 MACROH2A1 MAFB MAFF MAFK MAGEA8 MAGOH MAP4K2 MAPK1 MAX MBTPS2 MCTP2 MDM2 MECP2 MEF2A MEF2C MEIS1 MEIS3 MEOX1 MEX3C MLX MORN1 MRPL1 MRPL2 MRPS25 MSI1 MSI2 MSRA MSRB3 MSX1 MSX2 MTF1 MTHFD1 MXD4 MYB MYBL1 MYC MYCN MYEF2 MYF6 MYLK MYOD1 MYOG NANOS1 NAP1L1 NCALD NCBP2 NELFB NFATC2 NFATC3 NFATC4 NFE2L2 NFIB NFIC NFIL3 NFIX NFKB1 NFYA NFYB NHLH1 NKX1-2 NKX2-1 NKX2-2 NKX2-3 NKX2-4 NKX2-5 NKX2-6 NKX3-1 NKX3-2 NKX6-1 NKX6-3 NME1 NMI NMRAL1 NNT NOBOX NONO NR2C2 NR2E3 NR2F1 NR2F2 NR4A1 NR4A2 NR5A2 NRF1 NRL NUCB1 NUP107 NUP133 NXPH3 ODC1 OLIG1 OLIG3 OSR1 OSR2 OTP OTUD4 OTX1 OTX2 P4HB PAX2 PAX3 PAX4 PAX5 PAX6 PAX7 PAXIP1 PBX1 PCK2 PDCD11 PDE6H PDLIM5 PDS5A PDX1 PGAM2 PHLDA2 PHOX2A PHOX2B PHTF1 PICK1 PIK3C3 PIR PITX1 PITX2 PITX3 PKNOX1 PKNOX2 PLAG1 PLAGL1 PLG POLE3 POLI POU1F1 POU2F1 POU2F2 POU2F3 POU3F1 POU3F2 POU3F3 POU3F4 POU4F3 POU6F1 PPARG PPP1R10 PPP5C PQBP1 PRDM1 PRDX5 PRNP PROP1 PRRX1 PRRX2 PSMA6 PSMC2 PTCD1 PTPMT1 PURG R3HDM2 RAB14 RAB18 RAN RARA RARB RARG RAX RBBP5 RBBP9 RBM17 RBM22 RBM3 RBM7 RBM8A RBMS1 REL RELA REST RFC2 RFX1 RFX2 RFX3 RFX4 RFX5 RFX7 RFXANK RIOK2 RNASEH2C RNF138 RO60 RPL35 RPL6 RPP25 RPS10 RPS4X RPS6KA5 RREB1 RUFY3 RUNX1 RUNX2 RUVBL1 RXRA SCMH1 SEMA4A SF1 SF3B1 SFT2D1 SHOX2 SIX1 SIX2 SIX3 SIX4 SIX6 SLC18A1 SMAD2 SMAD3 SMAD4 SMUG1 SNAPC4 SND1 SNRPB2 SOCS4 SOD1 SOX1 SOX10 SOX11 SOX12 SOX13 SOX15 SOX17 SOX18 SOX2 SOX21 SOX3 SOX30 SOX4 SOX5 SOX6 SOX7 SOX8 SOX9 SP1 SP100 SP2 SP4 SPAG7 SPATS2 SPDEF SPI1 SPIB SPR SPZ1 SRBD1 SREBF1 SREBF2 SRF SRP9 SSBP3 STAT1 STAT3 STAT4 STAT6 STAU2 STUB1 SUCLG1 TAF9 TAGLN2 TBP TBPL1 TBXT TCEAL6 TCF12 TCF3 TCF7 TEAD1 TFAM TFAP2A TGIF1 TGIF2 THAP1 THAP12 THRA TIA1 TIMELESS TIMM44 TLX2 TOB2 TP63 TPI1 TPPP TRIM21 TRIM69 TRIP10 TRMT1 TSC22D4 TSN TSNAX TULP1 U2AF1 UBB UBE2V1 UGP2 UNCX UQCRB USF1 USF2 USP39 UTP18 VAMP3 VAX1 VAX2 VPS4B VSX1 XRCC1 YEATS4 YWHAE YWHAZ YY1 ZBTB12 ZBTB14 ZBTB25 ZBTB3 ZBTB33 ZBTB4 ZBTB43 ZBTB46 ZBTB7B ZC3H7A ZCCHC14 ZCCHC17 ZDHHC15 ZDHHC5 ZEB1 ZFP3 ZFX ZHX3 ZIC1 ZIC2 ZIC3 ZMAT2 ZMAT4 ZNF423 ZRSR2 ZSWIM1
Column: pgen.1005738.s004.xlsx-Ancestral_bat_vs_mouse_all_BARs-Transcription_Factor; pgen.1005738.s004.xlsx-Limb-Associated_TFs-Transcription_Factor
Caption: observed an enrichment for limb TFs near BARs (OR = 2.88, p-value < 0.0001; **S2 Table**)  Limb-associated transcription factor binding site analysis.The cloned sequences for M. lucifugus and mouse BARs were analysed for TFBS enrichment and depletion of known limb-associated TFs using motifDiverge [35,95]. We defined a TFBS if it exceeded an FDR of 0.01. TFBSs were tested for significant enrichment or depletion (Adjusted p-value < 0.05) in each cloned M. lucifugus BAR compared to its corresponding cloned mouse BAR. We also inferred the sequence of the common ancestor of the four extant bats for each of the 166 BARs using the prequel program in the PHAST package and compared these to their corresponding mouse sequences. We asked if TFBSs within these sequences were significantly enriched or depleted. All motifDiverge tests were corrected for multiple testing (to control the false discovery rate with the Benjamini-Hochberg method). Lists of all enriched/depleted TFs, limb-associated genes, and transcription factors are also provided.(XLSX)  Click here for additional data file

Genes (620): ABCF2 ACO1 ADARB1 AFF4 AGGF1 ALX3 ALX4 ANXA1 ANXA11 APEX2 AR ARFGAP1 ARID3A ARID5A ARNT ARX ASCC1 ASCL2 ASPSCR1 ATF1 ATOH1 BARHL1 BARHL2 BARX1 BARX2 BAX BBX BCL11A BCL6 BCL6B BMAL1 BOLL BRCA1 BSX CANX CAT CBFA2T2 CBFB CBX3 CBX7 CCDC25 CCN5 CDX1 CDX2 CEBPA CEBPB CEBPG CFL2 CLK1 CNOT6 CPSF4 CREB1 CREB3L1 CRX CSNK2B CSTF2 CTCF CUX1 CYB5R1 CYCS DAB2 DAZAP1 DBX1 DBX2 DDX20 DDX4 DGCR8 DHX36 DIABLO DIS3 DLX1 DLX2 DLX3 DLX4 DLX5 DLX6 DMBX1 DNMT3A DTL DUS3L DUSP22 DUSP26 E2F1 E2F2 E2F3 E2F4 E2F6 EBF1 ECSIT EDN1 EEF1D EGR1 EGR2 EHF EIF5A2 ELF1 ELF2 ELF3 ELF5 ELK1 ELK4 EMX2 EN1 EN2 ENO1 EOMES ERG ESR2 ESRRA ESRRB ESX1 ETFB ETS1 ETV4 EVX1 EVX2 EWSR1 FEV FEZ1 FEZF2 FHL2 FIP1L1 FLI1 FOS FOSL1 FOSL2 FOXA1 FOXA2 FOXC1 FOXD1 FOXD3 FOXF2 FOXH1 FOXI1 FOXJ1 FOXJ3 FOXK1 FOXL1 FOXM1 FOXN3 FOXO1 FOXP1 FOXP2 FOXP4 FOXQ1 GABPA GADD45A GATA1 GATA2 GATA3 GATA4 GATA5 GATA6 GBX1 GBX2 GCM1 GFI1 GFI1B GIT2 GLIS2 GMEB1 GOT1 GPAM GPD1 GRHL1 GRHPR GSC GTF2B GTF2H3 GTF3C2 GTPBP1 GTPBP6 H1-10 H2AC21 H2AZ1 H2BC15 H2BC21 HBP1 HCFC2 HCLS1 HDAC8 HDX HES5 HHAT HHEX HIC1 HLCS HLF HLTF HMBOX1 HMG20A HMX1 HMX2 HMX3 HNF1A HNF1B HNF4A HNF4G HNRNPA1 HNRNPC HOMEZ HOXA1 HOXA10 HOXA11 HOXA13 HOXA2 HOXA3 HOXA4 HOXA5 HOXA6 HOXA7 HOXA9 HOXB13 HOXB3 HOXB4 HOXB5 HOXB6 HOXB7 HOXB8 HOXB9 HOXC10 HOXC11 HOXC12 HOXC13 HOXC4 HOXC5 HOXC6 HOXC8 HOXC9 HOXD1 HOXD10 HOXD11 HOXD12 HOXD13 HOXD3 HOXD8 HP1BP3 HSF1 HSPA1L HSPA5 ID2 ING3 INSM1 IRF1 IRF2 IRF3 IRF4 IRF5 IRF6 IRF9 IRX2 IRX3 IRX4 IRX5 IRX6 ISL2 ISX IVD JDP2 JUN JUNB KCNIP1 KIF22 KLF1 KLF3 KLF4 KLF5 KLF7 LARP1 LARP4 LAS1L LBX2 LEF1 LHX1 LHX2 LHX3 LHX4 LHX5 LHX6 LHX8 LHX9 LMX1A LMX1B LSM6 MACROH2A1 MAFB MAFF MAFK MAGEA8 MAGOH MAP4K2 MAPK1 MAX MBTPS2 MCTP2 MDM2 MECP2 MEF2A MEF2C MEIS1 MEIS3 MEOX1 MEX3C MLX MORN1 MRPL1 MRPL2 MRPS25 MSI1 MSI2 MSRA MSRB3 MSX1 MSX2 MTF1 MTHFD1 MXD4 MYB MYBL1 MYC MYCN MYEF2 MYF6 MYLK MYOD1 MYOG NANOS1 NAP1L1 NCALD NCBP2 NELFB NFATC2 NFATC3 NFATC4 NFE2L2 NFIB NFIC NFIL3 NFIX NFKB1 NFYA NFYB NHLH1 NKX1-2 NKX2-1 NKX2-2 NKX2-3 NKX2-4 NKX2-5 NKX2-6 NKX3-1 NKX3-2 NKX6-1 NKX6-3 NME1 NMI NMRAL1 NNT NOBOX NONO NR2C2 NR2E3 NR2F1 NR2F2 NR4A1 NR4A2 NR5A2 NRF1 NRL NUCB1 NUP107 NUP133 NXPH3 ODC1 OLIG1 OLIG3 OSR1 OSR2 OTP OTUD4 OTX1 OTX2 P4HB PAX2 PAX3 PAX4 PAX5 PAX6 PAX7 PAXIP1 PBX1 PCK2 PDCD11 PDE6H PDLIM5 PDS5A PDX1 PGAM2 PHLDA2 PHOX2A PHOX2B PHTF1 PICK1 PIK3C3 PIR PITX1 PITX2 PITX3 PKNOX1 PKNOX2 PLAG1 PLAGL1 PLG POLE3 POLI POU1F1 POU2F1 POU2F2 POU2F3 POU3F1 POU3F2 POU3F3 POU3F4 POU4F3 POU6F1 PPP1R10 PPP5C PQBP1 PRDM1 PRDX5 PRNP PROP1 PRRX1 PRRX2 PSMA6 PSMC2 PTCD1 PTPMT1 PURG R3HDM2 RAB14 RAB18 RAN RARA RARB RARG RAX RBBP5 RBBP9 RBM17 RBM22 RBM3 RBM7 RBM8A RBMS1 REL RELA RFC2 RFX1 RFX2 RFX3 RFX4 RFX5 RFX7 RFXANK RIOK2 RNASEH2C RNF138 RO60 RPL35 RPL6 RPP25 RPS10 RPS4X RPS6KA5 RUFY3 RUNX1 RUNX2 RUVBL1 RXRA SCMH1 SEMA4A SF1 SF3B1 SFT2D1 SHOX2 SIX1 SIX2 SIX3 SIX4 SIX6 SLC18A1 SMAD2 SMAD3 SMAD4 SMUG1 SNAPC4 SND1 SNRPB2 SOCS4 SOD1 SOX1 SOX10 SOX11 SOX12 SOX13 SOX15 SOX17 SOX18 SOX2 SOX21 SOX3 SOX30 SOX4 SOX5 SOX6 SOX8 SOX9 SP1 SP100 SP2 SP4 SPAG7 SPATS2 SPDEF SPI1 SPIB SPR SPZ1 SRBD1 SREBF1 SREBF2 SRF SRP9 SSBP3 STAT1 STAT3 STAT4 STAT6 STAU2 STUB1 SUCLG1 TAF9 TAGLN2 TBP TBPL1 TBXT TCEAL6 TCF12 TCF3 TCF7 TEAD1 TFAM TFAP2A TGIF1 TGIF2 THAP1 THAP12 THRA TIA1 TIMELESS TIMM44 TLX2 TOB2 TPI1 TPPP TRIM21 TRIM69 TRIP10 TRMT1 TSC22D4 TSN TSNAX TULP1 U2AF1 UBB UBE2V1 UGP2 UNCX UQCRB USF1 USF2 USP39 UTP18 VAMP3 VAX1 VAX2 VPS4B VSX1 XRCC1 YEATS4 YWHAE YWHAZ YY1 ZBTB12 ZBTB14 ZBTB25 ZBTB3 ZBTB33 ZBTB4 ZBTB43 ZBTB46 ZBTB7B ZC3H7A ZCCHC14 ZCCHC17 ZDHHC15 ZDHHC5 ZEB1 ZFP3 ZFX ZHX3 ZIC1 ZIC2 ZIC3 ZMAT2 ZMAT4 ZNF423 ZRSR2 ZSWIM1
Column: pgen.1005738.s004.xlsx-Ancestral_bat_vs_mouse_per_BAR-Transcription_Factor

Genes (770): ACO1 ADARB1 AFF4 AGGF1 ALX1 ALX3 ALX4 ANXA1 ANXA11 APEX2 AR ARFGAP1 ARID3A ARID5A ARNT ARX ASCC1 ASCL2 ASPSCR1 ATF1 ATF4 ATF7 ATOH1 AVEN BAD BARHL1 BARHL2 BARX1 BARX2 BAX BBX BCL11A BCL6 BCL6B BHLHE40 BHLHE41 BMAL1 BOLL BRCA1 BSX CANX CAT CBFA2T2 CBFB CBX3 CBX7 CCDC25 CCN5 CDX1 CDX2 CEBPA CEBPB CEBPD CEBPE CEBPG CENPB CFL2 CLK1 CLOCK CNOT6 CPEB1 CPSF4 CREB1 CREB3 CREB3L1 CREB3L2 CREB5 CRX CSNK2B CSTF2 CTCF CUX1 CYB5R1 CYCS DAB2 DAZAP1 DBP DBX1 DBX2 DDX20 DDX4 DGCR8 DHX36 DIABLO DIS3 DLX1 DLX2 DLX3 DLX4 DLX5 DLX6 DMBX1 DNMT3A DTL DUS3L DUSP22 DUSP26 E2F1 E2F2 E2F3 E2F4 E2F6 E2F7 E2F8 EBF1 ECSIT EDN1 EEF1D EGR1 EGR2 EGR3 EGR4 EHF EIF5A2 ELF1 ELF2 ELF3 ELF4 ELF5 ELK1 ELK3 ELK4 EMX1 EMX2 EN1 EN2 ENO1 EOMES ERF ERG ESR1 ESR2 ESRRA ESRRB ESRRG ESX1 ETFB ETS1 ETV1 ETV2 ETV3 ETV4 ETV5 ETV6 EVX1 EVX2 EWSR1 EXOSC3 FEV FEZ1 FEZF2 FHL2 FIGLA FIP1L1 FLI1 FOS FOSL1 FOSL2 FOXA1 FOXA2 FOXB1 FOXC1 FOXC2 FOXD1 FOXD2 FOXD3 FOXF2 FOXG1 FOXH1 FOXI1 FOXJ1 FOXJ2 FOXJ3 FOXK1 FOXL1 FOXM1 FOXN3 FOXO1 FOXO4 FOXO6 FOXP1 FOXP2 FOXP3 FOXP4 FOXQ1 GABPA GADD45A GATA1 GATA2 GATA3 GATA4 GATA5 GATA6 GBX1 GBX2 GCM1 GCM2 GFI1 GFI1B GIT2 GLI2 GLIS1 GLIS2 GLIS3 GMEB1 GMEB2 GOT1 GPAM GPD1 GRHL1 GRHPR GSC GSX1 GSX2 GTF2B GTF2H3 GTF3C2 GTF3C5 GTPBP1 GTPBP6 H1-10 H2AC21 H2AZ1 H2BC15 H2BC21 HBP1 HCFC2 HCLS1 HDAC8 HDX HES5 HES7 HESX1 HEY1 HEY2 HHAT HHEX HIC1 HIC2 HIRIP3 HLCS HLF HLTF HMBOX1 HMG20A HMX1 HMX2 HMX3 HNF1A HNF1B HNF4A HNF4G HNRNPA1 HNRNPC HOMEZ HOXA1 HOXA10 HOXA11 HOXA13 HOXA2 HOXA3 HOXA4 HOXA5 HOXA6 HOXA7 HOXA9 HOXB13 HOXB2 HOXB3 HOXB4 HOXB5 HOXB6 HOXB7 HOXB8 HOXB9 HOXC10 HOXC11 HOXC12 HOXC13 HOXC4 HOXC5 HOXC6 HOXC8 HOXC9 HOXD1 HOXD10 HOXD11 HOXD12 HOXD13 HOXD3 HOXD8 HOXD9 HP1BP3 HSF1 HSF2 HSF4 HSFY2 HSPA1L HSPA5 HTATIP2 ID2 ID4 IL24 ING3 INSM1 IRF1 IRF2 IRF3 IRF4 IRF5 IRF6 IRF7 IRF8 IRF9 IRX2 IRX3 IRX4 IRX5 IRX6 ISL2 ISX IVD JDP2 JUN JUNB KCNIP1 KIF22 KLF1 KLF12 KLF13 KLF16 KLF3 KLF4 KLF5 KLF7 LARP1 LARP4 LAS1L LBX2 LEF1 LHX1 LHX2 LHX3 LHX4 LHX5 LHX6 LHX8 LHX9 LMX1A LMX1B LRRFIP1 LSM6 LUZP1 LUZP2 MACROH2A1 MAFB MAFF MAFG MAFK MAGEA8 MAGOH MAP4K2 MAPK1 MAX MBTPS2 MCTP2 MDM2 MECP2 MED30 MEF2A MEF2B MEF2C MEF2D MEIS1 MEIS2 MEIS3 MEOX1 MEOX2 MESP1 MEX3C MGA MIEF1 MIXL1 MLX MLXIPL MNT MNX1 MORN1 MRPL1 MRPL2 MRPS25 MSC MSI1 MSI2 MSRA MSRB3 MSX1 MSX2 MTF1 MTHFD1 MXD4 MYB MYBL1 MYBL2 MYC MYCN MYEF2 MYF6 MYLK MYOD1 MYOG NANOS1 NAP1L1 NCALD NCBP2 NELFB NEUROD2 NEUROG2 NFAT5 NFATC1 NFATC2 NFATC3 NFATC4 NFE2 NFE2L2 NFIA NFIB NFIC NFIL3 NFIX NFKB1 NFKB2 NFYA NFYB NHLH1 NKX1-2 NKX2-1 NKX2-2 NKX2-3 NKX2-4 NKX2-5 NKX2-6 NKX3-1 NKX3-2 NKX6-1 NKX6-2 NKX6-3 NME1 NMI NMRAL1 NNT NOBOX NONO NOTO NR2C2 NR2E1 NR2E3 NR2F1 NR2F2 NR2F6 NR3C1 NR3C2 NR4A1 NR4A2 NR5A2 NRF1 NRL NUCB1 NUP107 NUP133 NXPH3 ODC1 OLIG1 OLIG2 OLIG3 ONECUT1 ONECUT2 ONECUT3 OSR1 OSR2 OTP OTUD4 OTX1 OTX2 P4HB PAX1 PAX2 PAX3 PAX4 PAX5 PAX6 PAX7 PAX9 PAXIP1 PBX1 PCK2 PDCD11 PDE6H PDLIM5 PDS5A PDX1 PGAM2 PHLDA2 PHOX2A PHOX2B PHTF1 PICK1 PIK3C3 PIR PITX1 PITX2 PITX3 PKNOX1 PKNOX2 PLAG1 PLAGL1 PLG POLE3 POLI POU1F1 POU2F1 POU2F2 POU2F3 POU3F1 POU3F2 POU3F3 POU3F4 POU4F1 POU4F2 POU4F3 POU6F1 POU6F2 PPARG PPP1R10 PPP5C PQBP1 PRDM1 PRDM4 PRDX5 PRNP PROP1 PROX1 PRRX1 PRRX2 PSMA6 PSMC2 PTCD1 PTPMT1 PURG R3HDM2 RAB14 RAB18 RAN RARA RARB RARG RAX RBBP5 RBBP9 RBM17 RBM22 RBM3 RBM7 RBM8A RBMS1 REL RELA REST RFC2 RFC3 RFX1 RFX2 RFX3 RFX4 RFX5 RFX7 RFXANK RIOK2 RNASEH2C RNF138 RO60 RORA RPL35 RPL6 RPP25 RPS10 RPS4X RPS6KA5 RREB1 RUFY3 RUNX1 RUNX2 RUNX3 RUVBL1 RXRA RXRB RXRG SCMH1 SCRT1 SEMA4A SF1 SF3B1 SFT2D1 SHOX SHOX2 SIX1 SIX2 SIX3 SIX4 SIX6 SLC18A1 SMAD2 SMAD3 SMAD4 SMPX SMUG1 SNAI2 SNAPC4 SNAPC5 SND1 SNRPB2 SOCS4 SOD1 SOX1 SOX10 SOX11 SOX12 SOX13 SOX15 SOX17 SOX18 SOX2 SOX21 SOX3 SOX30 SOX4 SOX5 SOX6 SOX7 SOX8 SOX9 SP1 SP100 SP2 SP3 SP4 SP8 SPAG7 SPATS2 SPDEF SPI1 SPIB SPIC SPR SPZ1 SRBD1 SREBF1 SREBF2 SRF SRP9 SSBP3 STAT1 STAT3 STAT4 STAT6 STAU2 STUB1 SUCLG1 TAF9 TAGLN2 TBP TBPL1 TBR1 TBX1 TBX15 TBX19 TBX2 TBX20 TBX21 TBX4 TBX5 TBXT TCEAL6 TCF12 TCF21 TCF3 TCF4 TCF7 TEAD1 TEAD3 TEAD4 TEF TFAM TFAP2A TFAP2B TGIF1 TGIF2 THAP1 THAP12 THRA THRB TIA1 TIMELESS TIMM44 TLX2 TOB2 TP53 TP63 TPI1 TPPP TRIM21 TRIM69 TRIP10 TRMT1 TSC22D4 TSN TSNAX TULP1 U2AF1 UBB UBE2V1 UGP2 UNCX UQCRB USF1 USF2 USP39 UTP18 VAMP3 VAX1 VAX2 VDR VPS4B VSX1 VSX2 XBP1 XRCC1 YEATS4 YWHAE YWHAZ YY1 ZBTB12 ZBTB14 ZBTB25 ZBTB3 ZBTB33 ZBTB4 ZBTB43 ZBTB46 ZBTB7A ZBTB7B ZBTB7C ZC3H7A ZCCHC14 ZCCHC17 ZDHHC15 ZDHHC5 ZEB1 ZFP3 ZFX ZHX3 ZIC1 ZIC2 ZIC3 ZIC4 ZMAT2 ZMAT4 ZNF423 ZRSR2 ZSWIM1
Column: pgen.1005738.s004.xlsx-Limb-Associated_Genes-Limb_associated_genes_and_transcription_factors

Genes (27): ALX3 ARX BARX1 BARX2 E2F2 E2F3 EGR1 EGR2 GLIS2 HOXA5 KLF7 LHX1 LHX6 LMX1B MEF2A NR2C2 PAX7 PLAGL1 PRRX2 SOX21 SP4 TBP ZBTB14 ZBTB7B ZIC1 ZIC2 ZIC3
Column: pgen.1005738.s004.xlsx-Anc_bat_vs_mouse_all_BARs_-_enr-Transcription_Factor

Genes (137): ALX3 ARID5A ASCL2 ATF1 BARHL1 BARX1 BARX2 BBX BCL6 BCL6B BSX CDX1 CUX1 DBX1 DBX2 DLX1 DLX2 DLX3 DLX4 DLX5 E2F3 EGR2 EHF EMX2 EN2 ESR2 ESRRA ESRRB EVX1 EVX2 GBX1 GBX2 H2BC15 HBP1 HMBOX1 HMX1 HMX2 HNF1A HNF4A HNF4G HOXA11 HOXA2 HOXA4 HOXA5 HOXA7 HOXB3 HOXB5 HOXB6 HOXB7 HOXB8 HOXC10 HOXC11 HOXC5 HOXC8 HOXD1 HOXD11 HOXD3 HOXD8 IRF9 IRX2 IRX3 IRX4 IRX5 IRX6 ISL2 ISX JDP2 LBX2 LEF1 LHX2 LHX4 LHX6 LHX8 LMX1A LMX1B MAFB MAFF MAFK MEIS1 MEIS3 MEOX1 MSX1 MSX2 MYBL1 MYF6 NFIC NFYA NHLH1 NKX1-2 NKX2-1 NKX2-2 NKX2-3 NKX2-5 NKX3-1 NKX6-1 NKX6-3 NR2F1 NR2F2 OSR1 OSR2 PBX1 PKNOX1 PKNOX2 POU1F1 POU2F1 POU2F2 POU3F1 POU3F2 POU3F4 PRRX2 RARA RFX4 RXRA SIX1 SIX3 SIX6 SMAD3 SOX1 SOX12 SOX13 SOX15 SOX18 SOX21 SOX30 SOX5 SPI1 STAT1 STAT3 STAT4 TGIF1 TGIF2 TLX2 VAX1 VAX2 ZBTB12 ZBTB14 ZBTB3
Column: pgen.1005738.s004.xlsx-Anc_bat_vs_mouse_all_BARs_-_dep-Transcription_Factor

Paper: PMC4809552
